Gene lists read by software from the paper's tables and supplementary files (Rummagene). Names were converted to human gene symbols, whatever the organism studied; row order is not kept.

Genes (17): COL6A3 ECM1 FCGR2B HDAC9 ITGB4 KIAA1217 MBNL1 MCM7 MDM2 MEI1 MTMR1 NUMA1 PARD3 PLEKHG1 PTPN6 RABGAP1L VPS39
Column: nihms-2066007.nxml-Table_1-Gene_with_Significant_Splicing_Event_s; NIHMS2066007-supplement-Table_S3.docx-0-Gene_with_Significant_Splicing_Event_s

Paper: PMC11997874
